Paper: PMC8794197
Source: Rummagene, which extracts columns of genes from supplementary tables. Genes are given as human symbols even where the study used another organism, and not in the table's order.

Column: pone.0262419.s003.xlsx-Validated_variants-Unnamed_1
Caption: of 288 for targeted NGS in the same WES samples, and all were validated (**S3 Table**)  Targeted NGS validated variants.(XLSX)  Click here for additional data file
Genes (58): ABO, ACO1, ADGRG7, ANKRD37, BPHL, C8orf74, CEP290, CFAP44, CTBP2, DAAM2, DHX33, DNAH1, EFHC1, EZH1, FAM221A, FOXK2, GAL3ST4, GDF2, GNA14, HELZ2, IHH, IL17RC, KANSL1L, KCNK5, KPNA7, KRT77, KRT82, LRP1B, LRTM3, MCM3, MPEG1, MYH6, MYO7A, NID2, NPHP4, OR14J1, PDE4C, PEX7, PIK3R6, PKD1L3, PRDM1, PTPRR, RARS2, SERPINA11, SERPINB4, SLC25A47, SLC6A5, STK11IP, SYNM, TCF15, TENM4, TMEM114, TMEM266, TRAP1, UPP1, VNN2, ZFAT, ZMYM4

Column: pone.0262419.s007.xlsx-Planilha1-Prioritized_Genes
Caption: with candidate genes reported in nine previous genomic studies of hereditary melanoma [14–16, 36–41] (**S7 Table**)  Published melanoma candidate genes.(XLSX)  Click here for additional data file
Genes (85): ACD, ACTR8, AK1, APC, ARHGEF40, ARID1A, ARNT, ATM, BAP1, BMX, BRCA1, BRCA2, BRD9, BRIP1, BUB1B, CAMTA1, CAND2, CBFA2T3, CBL, CDH23, CDKAL1, CFAP47, COL11A2, CREB3L3, DIP2B, DLG2, DNMT3A, ECHDC1, EXO5, FABP2, FANCA, FANCC, FANCF, FNDC1, FZD4, GOLM1, HERC2, HNF1A, IAH1, IL1RN, ITIH3, JAK1, JAK2, LCE1E, MAP2K3, MITF, MTAP, MTCL1, MX2, NGLY1, NHLRC3, NOTCH1, NTN4, OCA2, PAPOLG, PARP1, PLA2G6, PMS1, POLE2, POT1, PRKDC, PROSER2, PRSS23, RB1, RNF213, ROS1, RPL32, RSRC1, SF3B1, SLC24A5, SLC45A2, SRSF2, STK33, STN1, TERF2, TERT, TET2, TINF2, TMEM135, TNFAIP3, TYK2, TYR, TYRP1, VRK1, WRNIP1

Column: pone.0262419.s002.xlsx-288_candidate_variants-Genes
Caption: of each family, with 281 missense and 7 loss-of-function (LoF) variants (Table 3 and **S2 Table**)  288 variants prioritized variants.(XLSX)  Click here for additional data file
Genes (277): ABCD3, ABCG5, ABHD15, ABO, ABTB3, ACO1, ACOT8, ACSM5, ADAM2, ADAMTS4, ADGRG7, ADH1B, ALPG, AMTN, ANKRD37, ANO9, ARHGAP40, ARMCX3, ATAD3B, AVPR1A, B4GALNT1, BAZ2A, BMP10, BMP5, BPHL, BRINP1, C1orf159, C8orf74, CACNA1S, CBR4, CBX2, CCDC127, CCDC81, CDHR3, CDON, CENPO, CEP250, CEP290, CFAP251, CFAP44, CFAP74, CHPT1, CLDN3, CLIC5, CLK2, CNTROB, COL4A2, COL6A3, CSMD1, CSMD2, CTBP2, CYP4Z1, DAAM2, DBN1, DDO, DDX60L, DEAF1, DENND1C, DHX33, DNAH1, DRC4, DSC3, DST, ECM1, EFHC1, ELK3, EP400, EPS15, ERI2, EXOC3L1, EZH1, F13B, FAABTP, FAM135A, FAM221A, FAM81B, FANCA, FCER2, FIRRM, FKBPL, FLNC, FOXI1, FOXK2, FRAS1, FTCD, FXR2, GAL3ST4, GARIN6, GBA3, GDF2, GNA14, GPAM, GTSF1L, HELZ2, HMCN1, HOXC10, HPS5, HRNR, IFT140, IGSF5, IHH, IL17RC, IL27RA, IL4I1, IMPG1, INAVA, IQUB, ITGA10, ITGA3, ITGB2, ITIH6, KANSL1L, KCNK5, KDM4D, KIAA1549L, KIFC1, KLK5, KMT2D, KPNA7, KRT77, KRT82, LAMC1, LCN2, LCP1, LRP1B, LRRC56, LRRC8E, LRTM3, LTBP3, LYSET, MARVELD2, MASP1, MCM3, METTL22, MICAL2, MIGA2, MKS1, MMP27, MPEG1, MPHOSPH9, MROH9, MRPL52, MTHFD2L, MTUS1, MUC16, MYH6, MYO15A, MYO7A, NDUFV3, NEXMIF, NID2, NLRP2, NOP10, NPHP4, NUP153, OBSCN, OLAH, OR10H4, OR14J1, OR51M1, OR5K4, OTOGL, P3H3, PDE4C, PEBP4, PEX2, PEX6, PEX7, PHTF2, PIK3R6, PIP5K1B, PITPNM3, PKD1L3, PKHD1L1, PLA2G7, PLIN5, PMPCB, POLR1G, POR, PPEF2, PPL, PPM1E, PRDM1, PRPF4, PRR11, PRSS36, PSG2, PTH2R, PTPN22, PTPRR, RAB38, RAB40A, RARS2, RECK, RELN, RGS8, RHCE, RUFY4, SAC3D1, SACK1E, SAG, SBF2, SDR39U1, SELP, SEMA3C, SEMA6A, SENP5, SERPINA11, SERPINB4, SEZ6L2, SFT2D2, SIT1, SKIC3, SLC12A7, SLC25A47, SLC26A7, SLC38A12, SLC5A11, SLC6A5, SLCO5A1, SLIT2, SMPDL3B, SOFU1, STIMATE, STK11IP, SULT6B1, SYDE2, SYNE2, SYNM, TCEAL2, TCF15, TDP2, TDRD6, TEAD4, TENM4, TLE2, TMEM114, TMEM217, TMEM242, TMEM260, TMEM266, TNXB, TPR, TRAP1, TRIO, TRPM2, TTN, TVP23C, TYMP, TYW1, UBXN7, UMODL1, UNC93A, UPP1, USPL1, UTP20, VASN, VNN2, VPS13C, VWA3B, WDFY4, WIPF3, WRN, ZFAND2B, ZFAT, ZMYM4, ZNF202, ZNF280A, ZNF311, ZNF337, ZNF396, ZNF423, ZNF493, ZNF679, ZNF77, ZNF780B, ZUP1

Column: pone.0262419.s004.xlsx-Supp_Table_S3-Genes
Caption: in Table 5; all genes and scores provided by this analysis are provided in **S4 Table**  VarElect analysis.(XLSX)  Click here for additional data file
Genes (88): ACO1, ACOT8, ADGRG7, ALPG, BMP10, BPHL, CACNA1S, CBR4, CCDC127, CDHR3, CEP290, CLDN3, COL6A3, CTBP2, DAAM2, DHX33, DNAH1, DRC4, DST, ECM1, EFHC1, ELK3, EXOC3L1, F13B, FAM221A, FAM81B, FLNC, FOXK2, FXR2, GAL3ST4, GDF2, GNA14, GTSF1L, HELZ2, HMCN1, HRNR, IHH, IL17RC, ITGA10, ITGB2, KCNK5, KPNA7, KRT82, LCP1, LRP1B, LRRC56, MCM3, MMP27, MPEG1, MYH6, MYO7A, NID2, NOP10, NPHP4, OBSCN, OLAH, OR51M1, PDE4C, PEX2, PEX6, PEX7, PITPNM3, PRDM1, PTPRR, RAB40A, RARS2, SDR39U1, SEMA3C, SERPINA11, SERPINB4, SEZ6L2, SLC26A7, SLC5A11, SLC6A5, SYNM, TCF15, TENM4, TLE2, TMEM114, TMEM266, TPR, TRAP1, UNC93A, UPP1, VASN, VNN2, ZFAT, ZMYM4

Column: pone.0262419.s006.xlsx-Direct-Unnamed_0
Caption: this classification was associated predominantly with skin cancer, melanoma, and tissue tumorigenesis (p-value <0.00004 –**S6 Table**)  IPA main diseases and conditions.(XLSX)  Click here for additional data file
Genes (277): ABCD3, ABCG5, ABHD15, ABO, ABTB3, ACO1, ACOT8, ACSM5, ADAM2, ADAMTS4, ADGRG7, ADH1B, ALPG, AMTN, ANKRD37, ANO9, ARHGAP40, ARMCX3, ATAD3B, AVPR1A, B4GALNT1, BAZ2A, BMP10, BMP5, BPHL, BRINP1, C1orf159, C8orf74, CACNA1S, CBR4, CBX2, CCDC127, CCDC81, CDHR3, CDON, CENPO, CEP250, CEP290, CFAP251, CFAP44, CFAP74, CHPT1, CLDN3, CLIC5, CLK2, CNTROB, COL4A2, COL6A3, CSMD1, CSMD2, CTBP2, CYP4Z1, DAAM2, DBN1, DDO, DDX60L, DEAF1, DENND1C, DHX33, DNAH1, DRC4, DSC3, DST, ECM1, EFHC1, ELK3, EP400, EPS15, ERI2, EXOC3L1, EZH1, F13B, FAABTP, FAM135A, FAM221A, FAM81B, FANCA, FCER2, FIRRM, FKBPL, FLNC, FOXI1, FOXK2, FRAS1, FTCD, FXR2, GAL3ST4, GARIN6, GARS1, GBA3, GDF2, GNA14, GPAM, HELZ2, HMCN1, HOXC10, HPS5, HRNR, IFT140, IGSF5, IHH, IL17RC, IL27RA, IL4I1, IMPG1, INAVA, IQUB, ITGA10, ITGA3, ITGB2, ITIH6, KANSL1L, KCNK5, KDM4D, KIAA1549L, KIFC1, KLK5, KMT2D, KPNA7, KRT77, KRT82, LAMC1, LCN2, LCP1, LRP1B, LRRC56, LRRC8E, LRTM3, LTBP3, LYSET, MARVELD2, MASP1, MCM3, METTL22, MICAL2, MIGA2, MKS1, MMP27, MPEG1, MPHOSPH9, MROH9, MRPL52, MTHFD2L, MTUS1, MUC16, MYH6, MYO15A, MYO7A, NDUFV3, NEXMIF, NID2, NLRP2, NOP10, NPHP4, NUP153, OBSCN, OLAH, OR10H4, OR14J1, OR51M1, OR5K4, OTOGL, P3H3, PDE4C, PEBP4, PEX2, PEX6, PEX7, PHTF2, PIK3R6, PIP5K1B, PITPNM3, PKD1L3, PKHD1L1, PLA2G7, PLIN5, PMPCB, POLR1G, POR, PPEF2, PPL, PPM1E, PRDM1, PRPF4, PRR11, PRSS36, PSG2, PTH2R, PTPN22, PTPRR, RAB38, RAB40A, RARS2, RECK, RELN, RGS8, RHCE, RUFY4, SAC3D1, SACK1E, SAG, SBF2, SDR39U1, SELP, SEMA3C, SEMA6A, SENP5, SERPINA11, SERPINB4, SEZ6L2, SFT2D2, SIT1, SKIC3, SLC12A7, SLC25A47, SLC26A7, SLC38A12, SLC5A11, SLC6A5, SLCO5A1, SLIT2, SMPDL3B, SOFU1, STIMATE, STK11IP, SULT6B1, SYDE2, SYNE2, SYNM, TCEAL2, TCF15, TDP2, TDRD6, TEAD4, TENM4, TLE2, TMEM114, TMEM217, TMEM242, TMEM260, TMEM266, TNXB, TPR, TRAP1, TRIO, TRPM2, TTN, TVP23C, TYMP, TYW1, UBXN7, UMODL1, UNC93A, UPP1, USPL1, UTP20, VASN, VNN2, VPS13C, VWA3B, WDFY4, WIPF3, WRN, ZFAND2B, ZFAT, ZMYM4, ZNF202, ZNF280A, ZNF311, ZNF337, ZNF396, ZNF423, ZNF493, ZNF679, ZNF77, ZNF780B, ZUP1
